Paper: PMC4770536
Source: Rummagene, which extracts columns of genes from supplementary tables. Genes are given as human symbols even where the study used another organism, and not in the table's order.

Column: 12863_2016_352_MOESM2_ESM.xlsx-Add_file_Table_S1-Nearest_Gene
Genes (169): ABLIM3 ACACA ACADM ACE2 ACOT11 ACVR1C ADAM12 ADAM29 ADAMTS3 ADAMTSL3 ADGRL2 AFAP1L1 AFP AGAP1 AGTR1 AHR AKAP6 ANGPT2 ANKH ANKRD17 AQP8 AREG ARHGAP26 ARHGEF10L ARNT2 AUTS2 B3GNT6 BACH1 BARD1 BBX BMP7 BMP8A BMP8B BRINP1 C17orf67 CAPN11 CASTOR2 CCNH CCNT2 CCT6A CDK13 CDK5RAP2 CEMIP CLIC5 COMTD1 CRISP1 CRTC1 CUX1 CYP1A2 DAB2 DAB2IP DAOA DDX1 DGKB DGKZ DNAH9 E2F8 EDEM3 ENHO ESRRG FAM53B FAM91A1 FBXL7 FHOD3 FOXA1 FRMD3 FZD3 GATA3 GH1 GLRX3 GPR139 GPRC5B GRIK3 GTF2IRD1 HAND2 HEATR5A HIP1 HS6ST1 HTR1A IGF1R IPMK IPO11 IQCH ITGBL1 ITM2B KCNIP4 KHDRBS2 KLF5 KPNA4 LDB2 LEP LHX6 LINGO1 LINGO2 LMO7 LTN1 MACF1 MAP3K3 MBL2 MCM7 MEF2C MEGF9 MTCH2 MTHFS NEBL NEGR1 NELL2 NKAIN2 NPFFR2 NRG4 OBI1 OSR1 PAPPA PCDH15 PCDH18 PFDN4 PHACTR1 PHC3 POU2AF1 PPP2R2A PRDM2 PRLHR PTEN PTGS1 RCAN1 RORA RPSA SCAF8 SDCCAG8 SH3TC2 SLC18A2 SLC22A8 SLCO2B1 SLIT3 SMYD2 SNX10 SPDL1 SPRY1 SPTLC1 STXBP6 SYAP1 TAC1 TBC1D1 TBC1D4 TCP11L2 THSD7B TLR4 TM4SF1 TMEM161B TMEM51 TNPO1 TNRC6B TRDMT1 TRPC3 TRPM8 UBR2 UNC5D USP31 VEGFA VWCE WSCD1 XXYLT1 ZCRB1 ZDHHC7 ZEB2 ZNF268 ZNF461 ZNF608 ZP2
